Paper: PMC9194130
Gene lists read by software from the paper's tables and supplementary files (Rummagene). Names were converted to human gene symbols, whatever the organism studied; row order is not kept.

Column: mmc3.xlsx-CpG_sites_information-Unnamed_3
Caption: Table S2. The detail of genes with six patterns, related to Table 2
Genes (2464): COL25A1 SPP1 PCDHGB4 TMEM74B YWHAG ZXDB PIN4 TNFRSF10B ARPC1A ZNF90 ABCA6 TGDS B3GNT3 OPCML PAX7 PRH1 KRTCAP2 ATP10A CHCHD7 ZNF212 TMEM214 EEF1A2 LRCH2 CYP2C18 SEL1L3 UBE2D3 CHI3L2 INHA CNMD IFNGR2 DHX36 IQCN MKRN2 POGZ CFAP299 AP2A2 KCTD2 SEPTIN1 RUNX1T1 PCDHGB2 SMAD3 WASHC4 NFKBIA PCSK6 EXOSC1 OSBPL10 NR4A2 CDKL3 ME3 GALNT17 LONP2 ZNF622 SYT7 HS2ST1 PPIC BCHE PI4KA ARNT CLASP2 NQO2 CAMTA1 SLC61A1 EIF4E3 ARF4 TAF7L TMEM151B LZIC HOXA11 COASY ATL3 ACTG1 TBC1D10A MLC1 ZMIZ1 FBLN7 SFXN5 ISG20 WDR72 CRTAP PCF11 NCKAP5 HS3ST2 POLA1 NOL10 MUC1 STK40 TAFA1 CRADD OR6P1 MAP3K13 SNTB1 IRF2BP1 LRP4 ZNF81 TMEM121B PEDS1-UBE2V1 ECT2 CD63 COX4I1 PRDM12 FPR2 OSBPL8 OR2L13 EMSY ZNF77 MPC1 DDA1 RAB3C ABI3BP GYG2 AMIGO3 NNAT ANAPC13 PRDX3 CALD1 MORF4L2 N4BP2 MAPK8IP3 HECA SCAP MTCP1 EOGT KBTBD6 TMEM181 EFCAB9 H4C8 PC EMP2 DNAJC7 EPS8L2 TDRD1 SLX9 BOLL STARD8 CASQ2 CSMD2 FNIP1 GNA14 XXYLT1 ACTA2 LAMC3 SLC25A17 BPTF BCL11A NAA60 LRRC27 TIAL1 VXN CXorf58 NPM1 GAB2 UBE3C SMAP1 TBL1XR1 MMP19 FRAT1 ZFP36L1 ILF3 NMU MCTS1 IGFBP5 PTBP3 ALG11 SESN3 PHF6 MAGEH1 PHB2 RNASE9 GJA9 ZNF395 PSMD10 DYRK3 SNRPF CPSF4L DENND1A HNRNPLL ZMYM2 POM121C AMOTL1 ALCAM RAMP1 SNIP1 HDIP1 PLAG1 PUS3 GNAI3 IRAG1 SFMBT2 JOSD1 LHFPL3 AMPD3 SPINK2 NUP58 ZWILCH DBR1 GRAMD1B TNRC6A CSMD3 ZSWIM6 LILRB2 TMEM182 TFDP1 TBR1 ZNF440 SCFD1 WHAMM ALG6 PPP1R14D RFX6 NEK6 PHACTR1 SNX27 TBC1D25 MUC20 FBXL3 ARSG GLRX2 MSI2 ADAMTS13 DUSP22 HPGDS CCL20 JAML ENTPD1 ELFN2 EXOC4 SHANK1 BBIP1 PPM1E PRR5-ARHGAP8 ZFAT DNAH17 SNX2 GLT8D1 RGS6 PCDHGA10 CKAP5 SRRM4 ZNF419 PARP15 CASP8 TRIAP1 ATXN1L SLC4A11 KATNIP KCNH8 ZNF280B ESR1 RASSF3 UBE3D GABRG3 TRIM43 HJV MAG ABCF2 B4GALT6 TMPRSS12 LRRTM3 PCDH9 MSMO1 MEAK7 FBXL18 CTDSPL2 RREB1 REXO1 ISCU ZBTB9 CATSPERB CAPS2 STARD7 METRNL BABAM2 DDIT4 TANK PMCH SNURF STARD3 TCAF1 COL22A1 RAB23 F13B ADGRE1 RAP1GDS1 STAP1 SCMH1 SLC26A5 ELMO1 GPN1 PPIP5K2 SHROOM2 JAZF1 TRIM15 CTNNA3 PHF21B AP1B1 NTRK2 STATH MDH1 DDIT3 MYO15B NFKBIZ BLOC1S5 CUL3 ARFGEF3 LMX1B BET1 RBM14 CPLANE1 SKI KCNMB4 GAL SKAP2 ESX1 MBOAT2 CCDC122 USH2A BCLAF3 HDX ATG4A C1orf53 CSF1R PHKB DNMT3B RNASEH2C MAPK8IP2 ELP3 ADAMTS17 WDR36 KCNRG MAN1A2 PCDHA5 DSCC1 ST7 EXOSC8 NUMB ANKRD29 FAM234A PLEKHA8 ASB10 ZSCAN1 PCGF6 TBC1D5 DBX2 C1orf146 TYMP SIRT1 AFAP1 NNT MAP3K20 RPL21 FBXO9 TMEM68 HOXB3 TTC22 DOC2B PARPBP ZNF696 COL5A2 FBXL8 UBE2L6 KLHL8 GIT2 B4GALNT1 DCAF6 ATP13A3 SPATS1 ETFRF1 DNAJC24 MYBL1 OLFM1 HK1 FMO5 GALK2 MAGEB16 GRID1 ZFP91 RBFOX2 NELFE CD247 IL22 CCDC137 CDH9 IL19 SDCBP2 FN1 DFFA ZFP37 TTC39A FAM47C FAT4 TNPO1 UBE2S STIM2 CSNK2A1 KIAA0232 NRXN2 VPS26C RO60 ITPRIPL2 JADE3 RIMKLB ZBTB46 ERN2 VPS13D MCF2L PAGE5 SLC25A32 CUX2 ZNF618 SMYD2 UVSSA SCNN1D G3BP2 C1orf52 IL12RB2 VEGFD FER ANKRD33 ATP7A RPS9 ENOX2 PNMA5 NEO1 BFSP1 FSCN1 AKAP9 EFR3A HRH4 ATP6V1A ZNF41 ICMT MRPS18A TMSB15A DEAF1 VWDE SLC25A36 MINDY2 CUL1 BICDL1 PRR13 SDK1 SMPD3 KLHL35 NIT2 KCND2 ANKRD30B GLI3 ZSWIM5 BLVRB ARL13B SUPT3H PCDHB7 RASIP1 CAPZB FTSJ1 ITGA8 BRPF3 ARHGEF25 CCSER1 CDKL5 GLIPR1L2 ADARB2 TSLIG3A GTF2F2 CXCR6 DIAPH2 TYROBP ABR BAHCC1 GPR153 CCAR1 WIPI2 FAM221A AAAS SLC35F4 RBMS1 RAPGEF1 FMO3 OR8U1 IL20RA PABPN1L ROCK2 NFATC4 KCTD16 C19orf47 GPR183 RIN3 MIIP CBX7 IDI1 EVPL MAST1 TRIM26 SERINC4 DLGAP2 FUBP1 PEDS1 SLC1A3 UBP1 PCDHGB3 ZNF331 ECHDC2 L1CAM KCNH6 ADPRH SNRNP27 FAN1 HERC3 FOXP1 SLC35D2 TBC1D1 ABI1 OR12D3 ARHGEF10 TMEM126A CPAMD8 SORCS2 ZDHHC16 SACK1C KIF22 C5AR2 GSPT2 RPL30 RLIM SLC14A2 STRN3 PFKFB4 WDR59 FBXO8 TTK SPATA16 FGFRL1 KDM7A SLC60A1 CTAGE1 DUS4L HSPA1L LTV1 TTC29 METTL9 CACNB2 NYX OR14C36 PFDN1 PRTFDC1 SCML1 PSME3IP1 RNF8 NCOA2 ARL15 VARS1 FBXO42 TBXA2R TOX LTBP3 THNSL2 MSI1 ZBED5 IRX1 STAG1 MBD4 DYNC2I1 MMP17 SLC5A7 CATSPERE CFLAR PLOD3 OTULINL CLASRP STOX2 AK3 SLC9A3 CRISP2 GORASP2 GPAM FAM47A OR51S1 NAE1 WNT9A DYNC1H1 PSG9 SCAMP5 ZNF385B DTNB MYH8 PLCXD2 ONECUT2 MFSD2A ARHGEF17 EIF3H ZNF100 PHF12 BUD31 OSBPL6 AQP11 NSD2 KLHL18 HIVEP1 F7 FAM20A RBMX OSGEPL1 AKR1C4 ABRACL VSIR PHIP SMAD4 TEX2 BEST1 KDM5A SYCP1 PCDHGA8 EMB LRRC70 ATP8A2 HCN1 PRR3 GRHL3 CSTA BCOR CFAP53 RIPOR2 EIF2AK4 IPO11 NDUFB7 GNB4 MYO10 ANO2 OSBPL3 RTN2 U2AF1 ARHGEF12 GRK5 NCOR2 C5orf24 LAT EEF1E1 BRIP1 ATP11A ANO6 TAS1R2 PARD3B DHODH AMBRA1 ZFAND4 SRBD1 PRR30 SNRPN TMEM52B VIPR1 STPG1 CTSZ MGAT4C PTGFRN PNISR BMI1 PTGFR ANP32E PLEKHB1 ERCC6L RERE SLC4A7 PRDX4 ZNF706 AGPAT3 FAR2 UBN1 PCDHGB1 SOWAHC CFHR5 RTCB SPAG9 ANKRD20A1 SCCPDH DUSP8 NATD1 ADK MED12L GABRA2 GTF2H1 DMAC2L SLC67A2 FGB WDR6 PDGFRB MAP2K6 NFIL3 HLA-E NEUROG1 TGM5 INPP5A RPL41 KCNK6 CYRIB CFAP251 FRAS1 GET4 TACC2 NVL NEIL3 ANKFN1 SPIN1 DST SNX29 TUBGCP2 ZYX CEP44 METTL27 FLRT2 SPSB4 SMARCC1 DIP2C PTCHD3 CACNA1H AIFM2 LAIR2 ATP6V1E1 DGLUCY BCL9L PRKCA KIF1B HSD17B7 PLEC CCNT2 CCDC148 CLK2 KDR DPM2 ZNF91 CXCR3 DLL1 RNF38 RPL31 DORIP1 L3MBTL1 MACF1 GRB10 KCNJ5 WBP4 CARMIL1 AP1S1 CORO6 BLCAP PCDHGA6 PLXNC1 ZNF311 NHERF4 TNFSF4 ERI1 FGF13 SOX14 BAZ2B STRADB SFRP5 PCMT1 LSM3 SYP BNIP3 C12orf76 ZNRF1 TLR8 GNAS ZC3H12B LAMP1 SNX25 FYCO1 DPH6 NRROS PDE3A CREM ALPG GATAD2B RASA3 CLEC4A RNF169 CA3 RAB11FIP3 CARS1 ZC3HC1 RPL23 MFAP2 RICTOR UTP23 RAB11FIP5 EXD3 CMC1 RABL6 PPFIA2 LRIT1 UNC79 DIP2B NUP188 EXPH5 ACBD6 MBTPS2 MBD6 LDLRAD4 HAT1 FLI1 DVL2 EHD3 ABCC5 L3MBTL4 ZFHX4 TENM2 TM7SF3 DOT1L KASH5 PAPOLA PHF21A SNAP29 MGLL OSR2 GANC C4orf51 PEAK1 RCC1 KMT2E SLC6A20 C2 TRIL MOG CSNK1D AQR PLD3 ERC2 RNF166 RAD54L FHOD1 QTGAL CHM PPP4R4 LDAF1 TRAK2 ARID4A ARMH1 GPKOW LSM2 GPR85 CDH5 NRP2 IPO7 ARB2A ERICH1 ZYG11A SOX12 CFAP61 PRR4 UTP3 DOCK11 SLC45A4 RAB31 TRIM39 UBOX5 HCRTR2 ACOT7 STARD6 FIRRM HSPB6 PABIR1 GNA13 SAMD12 NR2C2AP MKNK2 PRPSAP2 SPTY2D1 ARHGEF28 RAD54B PSMD2 CRYGD BIRC2 PRRG1 KDM4A DUSP6 SRPK2 TNKS AGO2 ITPRIP EFNB1 TMEM86A NUFIP1 MARCHF5 CCDC91 CCDC18 HJURP DDX24 ZNF155 RAD51B INPP4B KCNK5 PLK4 UCP2 C6orf136 TRMT61A MYLK4 MICU2 UGGT1 IL13RA2 MAGEC1 PACS1 SLC12A9 GABRE FBXO48 SLC1A1 CCDC81 PKP4 GALNT8 GRM8 FASTKD5 UACA TPST1 PXK LRP12 PDE4DIP ALG8 SNTG1 SNCA FIP1L1 B4GALT5 PCDHA9 CA2 ARHGAP22 FHIP2A POLR1C CHN1 PRKRA RNF138 ACAP2 PRAM1 SUN1 ACVRL1 PCDHB16 LHFPL6 SACK1G DPEP2 CTU2 FERMT3 F2RL2 ADD1 PCDHA3 HIPK4 MATN2 VWF GGA1 TSLIG2 AVPR1A CHST2 EPHB4 LRATD1 DEPTOR CCDC149 CCNH OAZ2 ANKS1B TNFAIP6 GNAT3 HELZ ZFPM2 CADM2 ART5 DSP SLC16A1 PABPC4 PLAC8 CCR6 C12orf42 PAX8 TUB DENND11 GALNT7 ABHD17A ARL6IP1 ABCC4 KLHDC4 RPL4 TUBB NPAS3 TMEM267 KCNQ1 YWHAZ IRX3 RIMS2 H6PD ZC3H3 TBC1D4 CDC50A FBN1 ABCC1 PAPLN GON7 CYP27A1 MAPK1IP1L GRIK4 WDR91 LPAR6 LRIT3 NIPAL3 DDX41 DENND5A MSC WDR82 RPH3AL CA6 DCBLD2 DOCK4 PLEKHA6 PLET1 KIF2B EEFSEC RB1 LAMA2 DCAF4 EIF2AK1 SCFD2 HBP1 METAP2 KLHL7 BRINP2 CXXC5 ZNF880 FBXO5 STXBP4 C7orf57 EDF1 PRKG1 AIDA MAK PARD6G CNTNAP2 TTC39B TESPA1 ANKIB1 DHX15 CXCR2 RAB11FIP2 ALDOA GDPD4 SAMD3 MPP4 SMCO3 KSR1 PIGS CSPG4 DNAJC17 SH2B2 LAMTOR2 PPP4R2 TPM4 MTHFD1L BCAP29 PIP5K1B PSMD6 TSPEAR AK8 SGCB NFIX RNF157 PPP2R5E CASK KDM1A ERN1 GRIA4 APMAP CDHR5 SPTSSB SP5 ZBED3 CRNKL1 MTCL3 CMSS1 GJB2 CLEC12B C22orf23 SDS MFN1 DUSP11 ONECUT1 GPR62 TMIGD2 DHRS13 MEX3D ARID1A ABLIM1 CD99L2 USP35 ATPSCKMT N4BP1 EIF4G3 PDE4D THADA PMPCA AMDHD2 MCM10 TRAF7 DIO2 B3GLCT ZBTB11 IFI27L1 SELENOT CDC26 MDC1 ARHGAP10 ESD HNRNPC CLEC2L RHOBTB1 ADGRA1 ADARB1 EHBP1 VWA7 MEF2D IER3 RP1L1 C2orf68 HS3ST4 UBA6 MTF2 RRM2B MAGOHB RNF150 PCDHGB5 ASPNAT NR0B1 NDC1 CYTH3 FAM78B THUMPD2 EHMT1 PSMD14 INO80 DDAH2 PDAP1 NFASC RBM20 ELANE KNDC1 IP6K2 SCOC PPIL1 LMTK1 SEL1L RBMXL3 ABCC2 TWSG1 OCA2 ADORA2B TRIM4 CPSF7 SDHAF2 RBM19 VPS33B TMC7 PLEK2 PCYT1B PLPP1 HSD17B8 MSH5 CBLN4 SIX4 ZFPM1 FPGT NUFIP2 PTPRN2 SLC6A9 TPO NRXN3 RTN1 RTKN2 SON HS6ST2 GATC PARP10 HTR7 SHOC1 ZBTB41 ANAPC10 IFI44 NRCAM PDS5A PROM1 CACNA1I ZNF296 PKIA CCDC92 IRX2 HAPLN1 SYNPO DNMT3A PTPRK IGDCC3 HOOK3 NRP1 CPEB2 CPSF6 TAP1 PPM1B THEM5 PAPSS2 PTGS2 FAM135A SLC7A1 FAM184A SACK1B EGFR CLIC4 GBE1 FZD3 CLCC1 TGFBR2 MSX1 MCU TATDN1 MYO5C CUX1 PCDHB3 FKBP3 RASSF8 KLF1 EGFL6 FADD KCNJ16 XDH GYPB EFCAB11 CEP63 PAK5 TIMM29 ASIC5 PPP2R5C ITPR1 GLUL CCND2 GGCX TULP4 TRMT6 PAPOLG ZBTB4 FAM90A14 ACSM6 GAS2 GCOM1 ITFG1 TASOR SEMA6C C11orf52 UBR2 BHLHE40 CABP7 TMEM35A GNG7 CAMK2G CDC20B IL20 LTB LNX2 ZNF281 CACNA1E PLAAT1 KIF13B MAGED1 ASB9 PCSK7 ARRDC2 TUBB8 CROCC FHIP1A PTBP2 LTA DYNLT3 ADGRG3 ABCB10 AGBL2 MED13 RNF144B SYTL5 TXNL1 ACSS1 EIF2S3 GRIN2C LIN28B PER3 FAM9C COL4A1 DEPDC5 ARHGAP27 COA5 MIGA1 DHCR24 ANKRD11 PM20D2 ZFYVE27 RAP1B ZC3H14 CRYBB3 RSBN1L NCF2 CCDC102B MSRB3 UBAC2 UGT3A1 TAF3 TEKTIP1 FAM114A1 PMP2 GNB5 UBR7 SCGN GIGYF2 PPIF CCDC88B DCX CRISPLD2 CNOT12 ZMYND15 HTRA4 ZNHIT1 RASGRP3 CFAP300 PCDH8 PPA2 USP13 ZNF280D WDR37 THY1 HERC1 CD1C HECTD1 SLAIN2 PRMT2 KPNA4 PLEKHA1 RPP30 USP32 TOPBP1 TSPAN5 CSTPP1 HDAC4 ZNF264 ASPSCR1 GLYR1 IGF1R ALOX5 SYNE2 YLPM1 COL4A3 CEBPZ GGTA1 WIPF3 AFP MGRN1 MTM1 UNKL CNR2 NACA2 IQCH LRRC43 COL11A2 NCAPD3 LPP MTNAP1 CUTA HSD17B4 ZFYVE1 CNPY3 NAIP CMC4 RNF43 TRMT1 PCDHGA4 MRPL45 NIFK EOLA2 MAB21L1 SHPK ZNF3 CSTB BRD4 SCAF11 KCNH2 ARFGAP2 INSIG1 F2RL1 SMCR8 PCDHA6 SP8 FRMD6 DEPDC1 LMF2 BEND2 MS4A3 KRT6B CACNA1A DUSP14 ITM2B CR1L SLC4A8 HOXA5 REEP1 EPS8 CORO2A PLD1 TMEM177 MT2A KCNJ13 ARMCX4 WDFY4 COL3A1 NFXL1 HMGB1 NLGN1 CLNK ATL1 POLR1F VPS26B KTN1 WEE1 ECH1 PTRH2 MAGI2 PTEN DIRAS3 CTSS CCDC186 RALGPS1 ADAMTS6 VWC2 CDH23 CHID1 PTPN21 DMXL1 NHERF1 SRSF4 ZNF384 ZNF559 TSLIG3B WNT5A NUP160 ZNF664 PET117 ZNF518A FAM120B ARHGAP18 C1orf198 MINDY4 LOX ARHGEF6 HK2 DNAJC12 IGSF11 DPP8 JMJD1C KANSL2 NEMF OXR1 MYB RUNX1 FTL TBCD RBMS3 ABCD2 KCTD10 HIC1 PCDHGA9 KIF7 NHLRC3 COQ8A MGA CAND2 USP49 VOPP1 CPEB3 UBLCP1 USP24 CDC42EP4 PTPN12 MBNL1 CTNS TRIM8 AKAP12 LHFPL4 PCDHB5 DLG2 SLC9C1 DGKA STX3 S1PR1 MS4A6A PLEKHA2 FAM53A AKAP19 PAOX HTR3A PRDM16 RGS5 TRADD MRAP JCHAIN RANBP9 C11orf42 ASPDH RAB36 ARPC2 TTYH1 MLX TRIM54 C15orf62 NET1 LRRC39 CACNA1F NELL2 IFT122 PPP1R18 BCL11B DDC TFDP2 PLAUR ACY3 RNF4 RUFY2 TNNI3K NPHS1 CXCR5 NCR1 MUCL1 SNX6 NIBAN1 RPL13A AGPAT1 PRDM6 VCAN MVB12B HCAR1 NFATC3 SEMA7A APBA1 NEK7 TCHHL1 TTC7B TOP6BL MBNL3 RDH14 ZNF678 MYOM1 SNRPG BPNT1 IL7R MEPE ZNF107 WWOX LDLRAP1 HTATSF1 CDC50B FGF17 TAF2 BNIP2 AP3B1 ABCA2 CTSC LRRC8D CNP PIGG LIMK2 MEIOC PNLIPRP2 CCNE1 CREBBP TCTN2 TRIM46 NAP1L4 SCNN1A RIC8B DNAAF11 NR1D2 RGL2 MANBA NOP56 GFM1 COA1 PLD5 AGFG1 LMO4 RAB40A ZNF365 ITGAD SLC25A34 ZFAND3 BCAS3 CALY PTPRG MCPH1 RPS16 CRAMP1 UTP14C CLOCK B4GALNT2 MSR1 CEACAM4 GMPR KRTAP12-3 PALS1 ACTN1 DICER1 PRR5L VAX2 GPC1 PRPS1L1 RFPL2 RAB32 LBX2 MBD5 SH3PXD2A GALK1 C1orf159 PUM1 SLC25A33 PCDHGA5 ADAR COMMD3 OAS1 NAA25 MRPL30 TTC38 PCDHA4 TXNDC16 DNALI1 FOLH1 PCDHGB6 XAGE3 CXCR1 IPMK ZFYVE16 IKBIP PTTG1IP CUBN PCCA PFKP AASDH DGKI MICALL2 UBA1 CD79A GNG4 TMEM260 IL2RA CCDC88A POLD3 DGKE APTX CELF1 DVL1 KCNAB2 FEZ2 HYPK COL23A1 LRRIQ3 CELF5 SLC6A1 RBPMS RHOD RPS24 PCDHGA7 CLTC CIT SPAG1 POGLUT1 SLIT2 MANEA SH3RF3 CEP76 PNKD PHF3 IQGAP2 DCAF8L2 NANOS3 PHYH MAGI1 BCKDHB CCDC121 FLT3 OR10H4 MSH6 UTP18 KCNAB1 COL18A1 TYW2 STXBP5 LSAMP ST8SIA4 WWC2 CASP8AP2 ZNF846 DMP1 MYORG GRM5 ZNF800 PPM1G STAU2 TFPI NSD1 LBX1 TBC1D15 RFTN1 PIWIL2 PCDHA7 OPRM1 ZNF451 LRRFIP1 CBFA2T3 PPP1R3F MGMT MIA2 EPHX2 ZBTB1 REV3L EIF4A1 CRLS1 VPS52 OR2AK2 PHF20L1 CCDC39 GUCY1B1 CLYBL RPTOR FAS MTERF1 KIAA1217 UBR3 TOLLIP KMT2C CD1B CAMK2N1 CYYR1 COX10 LMTK3 MOSPD2 EIF3A COG5 THEMIS2 TMEM80 GATA1 NDUFAF2 PIGX UBXN4 PBX3 UBXN11 ANGPTL6 NAT2 SYTL2 CPXCR1 CDS1 LCE1E CDH26 PHACTR2 AFG2A FHAD1 SEPTIN14 SLC9A5 RBFOX3 IGSF6 CRPPA KCTD4 PEG10 CIP2A PRDM4 EPS15 AJAP1 ZBTB25 XRN1 TFDP3 TRIM33 ZCCHC9 KNTC1 DCAF8L1 SPATA13 RND2 FANCC SGO2 TSGA10 CCDC146 PIGV KRTAP6-2 LYPLA1 EXOC1 CNOT10 NAA16 HUS1 DTNA BTBD7 ZBTB47 AP5Z1 AKAP13 GTPBP10 RNF168 SYNJ2 CEMP1 DPP9 FRMD5 EIF3B PSMA1 EYS A1CF PARD3 SPMIP2 CEP104 ERBB3 FGFR1OP2 TLE3 TSPOAP1 LRCH1 MPP7 WNT6 PPM1D HENMT1 OBI1 LMX1A FOXA1 CDCA4 PODXL OPHN1 RPS6KA4 MAST3 CNGA3 C3orf70 ITPRID1 JARID2 PSMD1 RSPRY1 CHD9 IFITM2 ZSCAN23 PPFIA4 SLC60A2 TMT1B PGAM4 TMEM53 ACAD11 WDR45 PRXL2B YY2 ATM CECR2 GP1BA ESCO1 CCDC181 TLX1 ALB SLFN12 STK17A PDE3B TBKBP1 EIPR1 SRD5A2 SLCO5A1 ASXL2 RORA PLXNA4 CXXC1 PDIA6 TMEM131L BDH1 LLGL1 NEDD9 ATG10 RCOR1 MDFI ADCY9 NCKAP1 LCOR DPH5 UBE2V2 UBR5 TRPS1 KRT26 MYADM SUDS3 LOXL2 PYHIN1 C12orf60 XPNPEP1 JMY ARHGAP32 OXA1L XK AP1G1 EFHC1 CELSR1 PTPRJ LPCAT1 TNRC18 FNBP1L ERCC3 CNKSR2 PTPN22 PRKCZ AKT3 NXN GULP1 ARRB2 OBSL1 BARX2 SPINK13 INPP5K SLC37A1 CCDC57 NEDD4 RTN4 SYNPO2L TMLHE KRTAP22-1 DIS3L ATP2B2 SNAI3 RBKS WDR27 GCH1 PSG6 CCDC62 SLC39A10 FES PCDHB4 ATF7 SLC1A4 OGA OR8I2 GLI2 FCAR KLHL24 ZNF280C PPM1H FAM171B DRC10 DNAH3 DLGAP1 NCALD BCAT1 NDNF DNAJC10 NCAPH2 ELAVL4 ESRP1 PCNA RNF214 ERMP1 PCDHA2 RAB9B CDH4 CX3CR1 ST7L KIAA0930 GUCY2C ZNF461 USP3 RSBN1 ARMCX5 RNF141 FHL1 LCA5L DNAJC3 SMARCE1 HYLS1 PIP4P1 RHOU ZC3H8 CEACAM19 TAB3 RAI14 CCNG2 APOM OLA1 MCF2 HMGXB3 SVOPL DPPA2 PELI2 AKR1E2 ARG2 PRDX1 CCDC150 EXOC2 HLCS TNXB KRTAP23-1 SYNPO2 LMO3 ACAD10 AMBN DDR1 AIFM1 CLCN5 GREB1 SRGAP1 HIF1A LAMA5 HOXC4 IRX4 MORN3 DZIP3 ZNF234 TYRO3 AHSP NHLH2 GBX1 TRPM4 CTXN1 BDH2 DSC1 SH3D19 SRP68 NUP43 OR8U8 CPQ PCDHGA3 DYNC2I2 TTR SHF PDE7A RAB2A PRKAR1B SRSF7 CTNND1 TTLL1 ZBTB22 MXI1 GAL3ST4 OPN5 SNTG2 GFRA1 ARFGEF1 SIN3A ACACA STX19 DNAH9 MAN1C1 LMF1 SELENOS CALCR ARHGAP21 RBFA IQSEC3 RGS8 MPHOSPH9 DTWD2 XPO5 HEPACAM2 MMP21 CDK17 NOTCH4 IQUB PROCR KCNIP2 SERGEF CLTCL1 LCK TBC1D16 LRRC2 VSIG1 CHCHD6 SMC4 MS4A15 ERCC8 RND3 MS4A7 RCAN3 MARVELD2 RGS7 ERG SMAD6 NPY SLC16A7 PPP1R12A ITPKA TUBGCP3 CAMKK1 H1-1 EIF4G2 METAP1D MIMS2 KCNG1 TSPAN14 GUF1 FAM216B XYLT2 GPBP1L1 UBQLN2 BMX ZNF425 SMOX SPATS2 DDX3X C5orf52 WASF2 TSHR CDKN1C SPATA9 STK26 KIFC1 RASGEF1A FBRSL1 WIPI1 KRTAP13-1 SYNE1 PTGER2 MEST EYA1 ISCA1 MAEA RIF1 AP2M1 TERB1 CHLSN IGSF9B RPS6KA2 ARTN KLB CNNM2 MAST4 CEP43 PITPNC1 ADAMTS9 P2RX4 GPATCH1 HHEX ZNF429 SH2D5 MAD1L1 MBTD1 ANGPT2 DHRS9 ITK ZNF195 LRP1B WNT3A IFRD1 KDM2B BAG2 SSH1 MKLN1 DOCK9 MON2 GCNA OTUD5 DUSP21 PCDHA8 ZNF22 MRPL54 NLRP3 CLBA1 KLHDC2 MITD1 CD3G SCN1A NGF RAD21 CP FKBP5 GATA4 FARS2 SRP54 EHMT2 COQ2 CFAP418 RAD17 CTTN MAML3 ATXN7 SKAP1 BCORL1 STYX PIGL PCDHGA2 PDE5A AGAP1 NF1 SLC25A25 KMT5B USP50 CDK14 OGN IRF7 AMZ1 VWA2 FANCI L2HGDH TAFA5 BST1 REP15 CD36 DOLK GPALPP1 DNAAF5 SRRM3 DCSTAMP CENPP EMC8 TECR KALRN GGACT GPX8 AHRR RBM6 ZNF471 CTNNA1 BMF FILIP1L LACC1 CPNE3 TPH2 ZBTB20 CD5 RUNX2 MSTO1 PCDHA1 ZDHHC11 CXCL5 LRRTM2 WAC NTNG2 CDYL CNGB3 HDGFL1 TCF7 KCNH5 EIF1AY WDR45B EPX C20orf96 NELFA RUNX3 DSE TEDC2 SLC5A10 RASAL2 DPY19L4 MIER1 ABCA8 PPP1R13L SGTB NUPR1 GALNT9 ENOX1 TUBGCP6 PCBP3 ZNF827 CD300LB SGCE CCAR2 TRAM1L1 SMIM8 ASCC3 DBNDD2 OR2B2 KLF5 TRAPPC9 GCNT2 TIMM10 FAM133B AGXT2 CYP39A1 PPP1R2 TSNARE1 APOO RNF123 TM9SF3 SPATA2L SLC6A15 CD3D KHDC4 TCERG1L ARHGAP29 MLH3 FCHO2 ZNF213 MYH1 CSK ZFY RSRC2 CREG1 AP2B1 LYL1 MLLT10 TTC39C GRHL1 CYFIP1 SLC25A43 LIN7C GJB6 NUP62CL NEBL LIME1 ZC3H4 PDZD8 TMEM145 EIF5A2 GPHN PPP3CC CAMSAP1 SFPQ RCOR2 BEX4 QSER1 PRMT8 EPHB1 FBRS DNAJB1 MECOM YIPF2 MICU1 FBXW8 PTP4A2 DACH2 GLRA1 AGTPBP1 SLC38A6 GNL1 TNFRSF10D ZNF517 CNTN3 NCAM1 DMD TMEM126B TTC23 TMEM243 ITIH6 NDUFA3 POLR3D PPP2R5D MRPL16 PLPPR2 KIF14 PALM ZFP62 DEFB123 FBXO40 AKNA NCAPG2 PUM2 TMEM268 ZCCHC24 PLEKHG7 SLC47A1 NDUFAF7 CYRIA ALKAL1 KCNC1 MYEF2 SLC16A4 CERS5 POTEE BEND7 FGA TRAPPC10 FGGY GALNT3 GPR162 POR DAGLB VGLL4 SLITRK4 SETD1B ABTB2 ABCG5 TSPAN3 USP6NL SATB2 RMDN2 RGS9 CFAP47 PLAGL1 FOXN3 CNTRL SYK FOXK1 PCDHGB7 BMPR1A BASP1 PHLDB2 NFE2L3 PDE7B TXK DNMBP CCT5 PSME1 TRPC6 ZMYND11 ATXN7L1 TRIO ATG7 CORO1C CDKAL1 SBSPON PLCZ1 PCDHGA1 ANO10 ATAD2 ZBTB32 TM6SF1 ADAM12 CLIC1 DCDC2 CFAP46 PAK2 NLRP14 WAS KDM5C PUS7L CHKA ACADL HMBS PROSER3 GAB4 ZNF235 EXOC6B ATP6V0D2 NFAT5 COL9A3 SLC17A8 P2RY12 LRP2 OBSCN IFITM1 CUL4B SBK2 PPT2 PRR5 SPTBN4 ZNF268 GNA12 OR2T33 PLD2 RTF1 B3GNT2 NBEA SYT1 PDCD1 RNF220 SEMA3E C9orf40 ATAD3C ZNF70 RPSA PHGDH ZBTB18 ARHGEF7 ONECUT3 ZHX2 PRSS8 NSG1 RUFY1 SUSD6 KSR2 TTBK1 LATS2 RP2 CABLES1 PLCL2 NREP ARHGAP26 VRK1 ZNF345 CAMKK2 ARID1B FILIP1 FAM167A CHD7
